Paper: PMC3533837
Gene lists read by software from the paper's tables and supplementary files (Rummagene). Names were converted to human gene symbols, whatever the organism studied; row order is not kept.

Column: 1472-6882-12-241.pdf-3-DB; 1472-6882-12-241.nxml--DB_accession
Caption: Expression profiles of the **1**  List of hippocampal differentially expressed proteins after EAPDIA3PURASIRT2PITPNAMPSTSTMN1NME1NDUFA1ALDH2IVDSTIP1HNRNPLGSTO1GNB1GOT1HIBADHLDHBMAPKK1MBP
Genes (19): MBP, MPST, HIBADH, NDUFA1, MAP2K1, PDIA3, GSTO1, PITPNA, HNRNPL, GOT1, NME1, STMN1, GNB1, IVD, STIP1, SIRT2, PURA, ALDH2, LDHB
